Paper: PMC8025868
Source: Rummagene, which extracts columns of genes from supplementary tables. Genes are given as human symbols even where the study used another organism, and not in the table's order.

Column: e-77-00372.nxml--Atom1
Genes (9): C12orf57, C2, C3, C4A, C9, H1-0, HSPB8, RLN2, TBL1XR1
